Paper: PMC3961191
Source: Rummagene, which extracts columns of genes from supplementary tables. Genes are given as human symbols even where the study used another organism, and not in the table's order.

Column: pgen.1004224.s046.docx-0-Gene_Symbol
Caption: that also showed genomic signatures of accelerated evolution in a survey of 199 genes (**Table S2**)  ANOVA analysis of genotypes on facial morphology using RIP variables. The Table is sorted from low to high p-value on the three group ANOVA results.(DOCX)  Click here for additional data file
Genes (46): DNMT3B SEMA3E COL11A1 ROR2 SLC35D1 FRAS1 CHD7 RELN RAI1 SKI CCBE1 CTNND2 ECE1 SNRPN FANCA ADAMTS10 TBX1 DPYD SIL1 BRAF WNT3 DHCR7 GLI3 FGFR2 GNAS LRP6 RPS19 POLR1D FGFR1 ADAMTS2 NIPBL UFD1 SATB2 FREM2 FBN1 GDF5 PEX3 LMNA FLNB NSD1 ASPH RSPO2 HDAC4 EVC2 COL1A1 WT1
